Paper: PMC12135426
Source: Rummagene, which extracts columns of genes from supplementary tables. Genes are given as human symbols even where the study used another organism, and not in the table's order.

Column: mmc1.pdf-0-Gene_name
Genes (8): DCT SLC34A2 CDHR4 SDC3 ADCY8 ADCY10 GAPDH SERPINA6

Column: mmc26.xls-Sheet1-Gene_name
Genes (71): C1QB IGF1 XPNPEP2 ZNF572 NDUFB5 C1QC SYNM KLHL31 GNG2 LAMA2 PTER ADCYAP1 ANTKMT LTBP1 GASK1A RILPL1 COL4A1 B4GALT4 ELN PROKR1 CHRM4 CPA1 ALAS2 ZDBF2 CYP11A1 SLC25A21 COL8A1 MPZL3 SLC25A27 PTPN22 COL5A2 GIMAP7 COL4A5 SIK1 FSTL1 CHAC1 COL3A1 MRC1 SLC34A2 NUSAP1 NID2 GRIK5 ZNF711 SDC3 UMOD HMX3 APLNR SPARC NID1 SFRP2 PREX1 CD163 DUSP15 CNDP2 CD74 LMO2 DACT2 CTRC MPEG1 PLA2G7 CACNA1E SLC22A14 COL6A3 C1QA COL5A1 CXCL12 PON1 ITIH2 FBN1 SMOC2 PXDN

Column: mmc27.xls-Sheet1-Gene_name; mmc27.xls-Sheet2-Gene_name
Genes (16): C7 PDILT SNAPC5 ENTPD1 MPZL3 PON1 F13B EGF UMOD IDO1 TTC32 HOPX NRXN1 ANKRD29 CD14 TIMM17A

Column: mmc28.xls-Sheet1-Gene_name
Genes (59): ADCYAP1 NRXN1 TICRR EMCN SLC34A2 NID2 TUSC3 RGS14 F13B PROKR1 COL3A1 ADAMTSL3 FBLN5 COL8A1 PTX3 NID1 PDK1 MELTF ADAMTS12 AHCY SPARC C1QTNF1 ABCG2 COL4A4 SDC3 CMKLR1 SMOC2 COL4A1 ELN XPNPEP2 KLHL31 GPNMB CD74 FBN1 CYP24A1 PXDN LAMA1 BMP6 LTBP1 UST SLC25A27 COL5A2 SHISA8 GCHFR SLC6A3 COL6A3 NAALAD2 PLK5 POLN KYNU GGT5 COL4A5 AOX1 COL5A1 JPH3 ZCCHC17 PTN ZNF594 CHAC1

Column: mmc29.xls-Sheet1-Gene_name
Genes (92): BBOX1 DPEP1 DACT2 COL15A1 SIK1 NID1 TBATA TDRD6 ITIH2 PRSS2 LAMA2 ALAS2 CYP4F8 B4GALT4 SDC3 CPB1 RPL23A LMO2 DUSP15 IDO1 ZNF300 LOXL2 PROKR1 CPA1 PON1 COL4A2 COL4A5 TNFRSF11B MMP2 PNLIPRP1 PTER RGS14 TMEM82 BTNL8 UPK3B HMGCS1 C1QA SLC25A27 KCNN1 COL5A2 COL5A1 ARHGEF26 EMID1 CNDP2 CLEC3B CD52 C1QC FSTL1 GNG2 PLA2G7 GRIK5 RGS1 FGB COL6A3 MAGED1 MS4A6A ELN LTBP1 ZDBF2 GATM PREX1 ZG16 PXDN CTSS PDZD11 SPARC ADAMTS7 CD163 RTN1 C1QB KLHL31 VAV3 ALAS1 PLK5 SLC34A2 COL3A1 APLNR LRRC31 RXFP2 HBB CD7 SLC30A10 COL6A1 COL1A1 XPNPEP2 TMEM45A MPEG1 TUSC3 STAB1 COL6A2 PCYT1B RAVER2

Column: mmc30.xls-Sheet1-Gene_name
Genes (69): OGN RGS14 SLC34A2 LAMA1 CLEC3B NAGS XPNPEP2 MAGED1 COL5A1 COL6A3 COL8A1 MATN2 BARX2 ACHE KCNN1 FBLN5 F7 GPNMB EIF4E1B PLK5 TUSC3 AOX1 COL9A3 PLPPR3 COL5A2 AHCY AGXT2 SLC6A3 SLC17A4 CYP4F8 MMP11 COL4A4 ELN PRSS2 COL1A1 SDC3 NID1 AQP6 COL6A2 PIEZO2 KLHL31 PTN SMOC2 DNALI1 PZP HMGCS1 COL4A2 LTBP1 FSTL1 WFDC6 ABI3BP PTX3 SPARC F13B SHISA8 ANO9 COL4A5 IGLL5 PTER PXDN C1QTNF1 BBOX1 MMP2 FABP3 FBN1 SLC25A27 PDZD11 COL15A1 COL3A1

Column: mmc31.xls-Sheet1-Gene_name; mmc31.xls-Sheet2-Gene_name
Genes (5): BTNL8 TMEM269 IDO1 PKIA ADTRP

Column: mmc32.xls-Sheet1-Gene_name
Genes (15): PEX5L CPNE9 PTPN22 NDUFB5 ASAH2 CDHR4 TFAP2D DGKE TTR TCF7L2 CLIC6 TRPV4 DBX1 KCNJ13 LHX9

Column: mmc33.xls-Sheet1-Gene_name
Genes (11): DCT NAT8 DGKE MOBP GPR17 COL3A1 PRR18 COG2 UGT8 MYL1 CLDN11

Column: mmc34.xls-Sheet1-Gene_name
Genes (66): HOPX NMRAL1 IL20RB MRGPRF TCF7L2 TH FSTL5 PLCXD2 LHFPL6 ZIC4 SNAPC5 RAP1A RIPOR2 LHX9 XKR7 IRAG1 ZIC1 ANKRD24 RNF43 MAPK9 PRRG3 PAX6 SHOX2 MYRFL IL16 ZIC2 VWC2L CHN2 CDSN PBRM1 KCNT1 TPH2 SACK1G ZDHHC22 DUSP5 PPP2R1B PDE3B GPSM1 DCDC2 RASD2 GRID2 MTTP ZIC5 AFAP1L2 LIMA1 CPNE9 SRGAP2 CPSF2 SHISA3 NUDT19 ABLIM1 RELN MMP24 DPF3 OSTN FREM2 FZD7 ZNF510 EPS8L2 CEP70 EOMES CHST14 KHDRBS2 NRROS RGL3 NETO2

Column: mmc35.xls-Sheet1-Gene_name
Genes (15): ARHGEF16 LAD1 RPL23A ZNF185 CPNE9 STAC2 CDHR4 NUDT6 DBX1 VAMP1 TRPV4 TFAP2D NEIL2 CLIC6 CLTCL1

Column: mmc36.xls-Sheet1-Gene_name
Genes (8): ZGRF1 CLDN11 DCT PRR18 COL3A1 GPR17 COL5A3 CFH

Column: mmc37.xls-Sheet1-Gene_name
Genes (30): RPRM DDC NETO2 NFE2L3 ABLIM1 SRGAP2 ZIC4 RELN ZIC2 NMRAL1 CDHR4 LAD1 SKI EOMES LMOD1 TCF7L2 IRAG1 PAX6 TIAM1 SHOX2 PRKCD FREM2 AFAP1L2 CFH CPNE9 LHX9 MYRFL TTC16 IGSF9B RFK
